Source: Rummagene, which extracts columns of genes from supplementary tables. Genes are given as human symbols even where the study used another organism, and not in the table's order.

Genes (100): ADGRV1, ADH1C, ADH7, ADHFE1, ALDH7A1, ALK, ANAPC4, ANGPTL4, ANXA2, AOAH, APOBEC3F, APP, AQP9, ARHGEF10L, ARRB1, ATF6, ATM, ATP2C1, AZU1, BCAT1, CCNG2, CDC16, CDC6, CHST2, CIITA, COL16A1, COX11, CSAD, CYP19A1, DLG1, DZIP3, EDNRA, ERBB4, ETS1, F2RL2, FAF1, FLT1, GAD1, GOLGA4, GSK3B, HNRNPA2B1, HUS1, IFNA4, IGF1, IL31RA, IL6, IQGAP1, IQGAP2, IRS2, ISG20, MAP4K1, MAPK14, MGLL, MYH14, MYH9, MYLK, NBEA, NCKAP1, NF2, NLGN1, NOS1, ORC4, PAK1, PARD3, PGLYRP3, PLA2G4A, PLCB2, PLD1, PNPLA3, PRPSAP1, PSG1, PTGFR, PTGIS, PTGS2, RALBP1, RNFT1, RUVBL2, SERPINB8, SERPINI1, SHROOM2, SLC23A2, SLC28A1, SLC2A4, SLC9A7, SMG6, SOAT1, SPTA1, STAB2, TAF8, TAOK3, TBX5, TLR7, TNFAIP8, TP53, TSC1, UBR3, USH2A, WASF3, WWP2, ZBTB16
Column: pone.0155021.s001.docx-0-Gene
Caption: block libraries at p<0.05, respectively. These variants and their associated genes are shown in **S1**  Genes and variants from zygosity testing (Exome library).(DOCX)  Click here for additional data file

Genes (53): ACTR2, ADHFE1, AKT1, AKT3, AMBP, ANGPTL4, ATP7B, BCAT1, BCL2L1, CHUK, COL16A1, ETNK1, ETS1, IL6R, IQGAP1, KITLG, LIMK1, MAP4K1, MAPK14, MBIP, MYH9, NF2, NOS1, NOTCH2, PAK1, PGLYRP3, PGR, PIK3CG, PLA1A, PLA2G6, PPARG, PRPSAP1, PTGIS, RAF1, RALBP1, RDH12, RPS6KB1, SAG, SERPINA4, SERPINI1, SMG1, SMG6, SOAT1, SORBS1, SOS1, SPI1, SPTA1, TAOK3, TNFAIP8, TOM1L1, TSC1, WASF2, XRCC5
Column: pone.0155021.s002.docx-0-Gene
Caption: at p<0.05, respectively. These variants and their associated genes are shown in S1 and **S2**  Genes and variants from zygosity testing (Haplotype library).(DOCX)  Click here for additional data file

Paper: PMC4862658
